Paper: PMC10720368
Gene lists read by software from the paper's tables and supplementary files (Rummagene). Names were converted to human gene symbols, whatever the organism studied; row order is not kept.

Column: fimmu-14-1287539.nxml--Gene_names
Caption: NQO1, ANXA2, P4HB, HLA-A, HSP90AB1, PRDX1, PKM, HSPH1, LMNA, HSPA5, RPL13 and HSPA4 ( **Table 3**)  Ago1-dependent Leishmania-downregulated host proteins with known pathogenic relevanceTYMPPMLCTSLCALRPDIA4EIF3AALDOARPS4XNQO1RPS3PGDRPS13ANXA6GFPT1ANXA2; ANXA2P2P4HBHLA-APSMD7EEF1A1; EEF1A1P5PDIA3PPIBHSP90AB1PRDX1RPL17; RPL17-C18orf32ACSL3PKMHSPH1EIF2B1EEF2LMNARPS20ATP5OSND1HSPA5NME1-NME2; NME2; NME1RNH1RPL13RPL5RPL10ACCT8HSPA4EEF1GRPL6
Genes (39): ACSL3 ALDOA ANXA6 ATP5PO CALR CCT8 CTSL EEF1G EEF2 EIF2B1 EIF3A GFPT1 HLA-A HSP90AB1 HSPA4 HSPA5 HSPH1 LMNA NQO1 P4HB PDIA3 PDIA4 PGD PKM PML PPIB PRDX1 PSMD7 RNH1 RPL10A RPL13 RPL5 RPL6 RPS13 RPS20 RPS3 RPS4X SND1 TYMP

Column: Table_1.xlsx-B_Ldmod_all331-Gene_names
Caption: infection. Of the total 1778 proteins identified, 331 were significantly modulated by Leishmania ( **Table S1**)  Click here for additional data file
Genes (309): ABRACL ACADVL ACO1 ACO2 ACSL3 ADSL AKR1A1 AKR1B1 ALDH2 ALDOA ANP32E ANXA1 ANXA11 ANXA6 APEH ARHGAP1 ASS1 ATG7 ATP5F1A ATP5F1B ATP5MG ATP5PO BCKDK BLMH BRIX1 BSG BZW1 CAB39 CACYBP CALR CALU CAP1 CAT CBL CBS CCDC88A CCT3 CCT8 CD44 CDC73 CDK6 CDV3 CELF2 CES1 CFL1 CHI3L1 CLINT1 CLTC COLGALT1 COPE CORO1A CPNE2 CSE1L CSTA CTSC CTSD CTSG CTSL CTSS CYC1 DDX6 DOCK10 DPP7 DPYSL2 DYNC1H1 DYNC1LI1 EEF1D EEF1G EEF2 EIF2B1 EIF3A EIF3F EIF3G EIF4E ENO1 EPHX1 ERMP1 ESYT2 EXOSC4 FAH FCGRT FEN1 FERMT3 FKBP8 FTH1 FUBP1 GALM GALNT2 GAPDH GCLC GFM1 GFPT1 GFUS GGCT GLB1 GLIPR2 GMFG GRHPR GSN GSTP1 H4C1 HADHA HARS1 HCFC1 HCLS1 HEXA HINT2 HLA-A HMGA1 HNRNPA2B1 HNRNPA3 HNRNPAB HNRNPF HNRNPM HNRNPR HNRNPU HNRNPUL1 HSD17B11 HSP90AB1 HSP90B1 HSPA4 HSPA5 HSPA8 HSPD1 HSPE1 HSPH1 IAH1 ICAM1 IDH2 IFI44 IFIT1 IFIT3 ITGA5 KPNB1 LAP3 LDHA LDHB LGALS1 LGALS9 LMAN1 LMAN2 LMNA LMNB2 LSM6 LYPLAL1 MACROH2A1 MAPK1 MCM2 MCM7 MDH1 MIF MMP14 MOGS MT-CO2 MTA2 MYDGF MYH9 MYL6 MYO1E MYOF NACA NAPRT NASP NDRG1 NDUFA5 NIPSNAP3A NLN NNT NPC2 NPM1 NQO1 NUCLEOLIN NUP133 NUP205 OGT OSBPL8 OTUB1 P4HB PA2G4 PAK2 PAPSS1 PARP9 PCBP1 PCNA PDCD5 PDHB PDIA3 PDIA4 PDIA6 PDLIM5 PDXK PFKL PFN1 PGD PHB1 PHB2 PICALM PIP4K2A PKM PLIN3 PML PMPCA PNP PPA1 PPIB PPP1CA PPP2R2A PPP5C PRCP PRDX1 PRKAR1A PRKAR2A PSMA1 PSMA3 PSMA4 PSMD7 PSME2 PTGS1 PTPN6 PTPRC PYCARD RAB13 RAC2 RALY RBBP7 RCC2 RHOA RNH1 RO60 RPAP3 RPL10 RPL10A RPL13 RPL22 RPL23 RPL23A RPL35 RPL36 RPL38 RPL4 RPL5 RPL6 RPS11 RPS13 RPS14 RPS15 RPS15A RPS16 RPS18 RPS20 RPS24 RPS28 RPS3 RPS3A RPS4X RPS8 RPS9 RPSA RTN1 S100A8 SAMHD1 SDCBP SDF2L1 SDSL SERPINH1 SF3A1 SF3A3 SND1 SNRPE SRP72 SRSF1 STRAP SUB1 SUMF2 SUPT16H SUPT5H SWAP70 TALDO1 TBCA TBCB TFG THOP1 TIPRL TKT TLN1 TMPO TMSB10 TMT1B TNPO3 TOMM40 TOP2A TPT1 TUBA4A TUBB TUBB4B TYMP UBE2M UFD1 UQCR10 USP14 VAC14 VARS1 VASP VDAC3 WDR1 XPO7 XRCC6 YBX1 ZYX

Column: Table_1.xlsx-C_Ldmod_top30-Gene_names
Caption: infection. Of the total 1778 proteins identified, 331 were significantly modulated by Leishmania ( **Table S1**)  Click here for additional data file
Genes (29): ABRACL ANXA6 ATG7 CALR CALU CBL CD44 CSTA CTSL DOCK10 DYNC1H1 FTH1 FUBP1 HNRNPM HNRNPU HSP90B1 HSPD1 NPC2 NPM1 OGT PDIA4 PML PYCARD RPS14 RPS9 RPSA S100A8 TIPRL TYMP

Column: Table_1.xlsx-D_Ago1KDaffected_417-Gene_names
Caption: infection. Of the total 1778 proteins identified, 331 were significantly modulated by Leishmania ( **Table S1**)  Click here for additional data file
Genes (393): AAK1 ABI1 ACADM ACADVL ACO1 ACO2 ACSL1 ACSL3 ACTN4 ADAR AHCY AHSA1 AK2 AKR1B1 ALDH1B1 ALDOA ANXA1 ANXA5 ANXA6 ANXA7 AP3D1 APBB1IP APEX1 APOBR ARCN1 ARF4 ARHGAP1 ARHGDIB ARPC1B ASPH ATIC ATP5PO ATXN2L BCAT1 BLVRA BZW2 C1QBP CA2 CAD CALR CAMK2D CAP1 CAPN1 CAPZA1 CBR1 CBX3 CCAR2 CCT4 CCT5 CCT8 CD109 CD36 CES1 CHI3L1 CHORDC1 CKAP4 CKB CLIC1 CMPK2 CNDP2 CNP COL6A1 COPA COPB1 COPG1 CORO1C CPNE1 CPSF7 CPT2 CRTAP CS CSTB CTNNBL1 CTPS1 CTSC CTSG CTSL CYB5B CYB5R3 DARS2 DBI DBN1 DCPS DCXR DDX17 DDX21 DECR1 DEK DHX9 DIAPH1 DNAJC3 DNPH1 DPP3 DPP7 DPYSL2 DRAP1 DTYMK DYNLL1 ECHDC1 EEF1B2 EEF1G EEF2 EFHD2 EIF2AK2 EIF2B1 EIF3A EIF3B EIF3I EIF4A1 EIF4G1 EIF4G2 EIF5B EIF6 ELAVL1 EML2 ESYT1 ETF1 EWSR1 EXOSC4 FABP4 FABP5 FCER1G FDPS FEN1 FH FIS1 FKBP8 FLNB FMNL1 GBE1 GFPT1 GGACT GGCT GLIPR2 GLRX3 GLS GMFG GPI GRB2 GRHPR GSR GSS GSTP1 H1-3 H2AC21 H4C1 HADH HCLS1 HEBP2 HEXB HINT2 HLA-A HM13 HMGB2 HNRNPA0 HNRNPL HPCAL1 HPRT1 HS2ST1 HSP90AA1 HSP90AB1 HSPA4 HSPA5 HSPA9 HSPH1 IARS2 ICAM1 IDH1 IDH2 IFI16 IFI44 IFI44L IFIT1 IFIT3 IMMT IMPA1 IMPDH2 INPPL1 IPO4 ISG15 ITGB1 ITPR1 KARS1 KCTD12 KIF5B LAP3 LCP1 LGALS3 LIPA LMNA LMNB1 LMNB2 LRRC59 LSM3 LSM4 LSP1 LYN MAN2B1 MAP1S MAPRE1 MCM2 MCM3 MCM4 MCM5 MCM6 MCM7 MESD MGST3 MNDA MRTO4 MSN MVP MX1 MX2 MYDGF MYO1F MYO6 MYO9B NAGA NAGK NAMPT NAP1L1 NAPA NCBP1 NIBAN2 NIT2 NMI NNT NPC2 NQO1 NSUN2 NUDC NUP93 OAS2 OAS3 OGFR OLA1 OSTF1 P4HB PABPC4 PACSIN2 PARP1 PARP10 PARP9 PCMT1 PCYOX1L PDIA3 PDIA4 PDIA6 PEBP1 PECAM1 PFKL PGAM1 PGD PGK1 PGRMC1 PICALM PIGS PKM PKN1 PLCG2 PLEKHO2 PML PNPT1 PPIA PPIB PPIF PPT1 PRDX1 PRDX6 PRKACA PRKAR2A PRPF8 PSAT1 PSMA2 PSMA6 PSMB1 PSMB10 PSMB2 PSMB6 PSMB9 PSMC6 PSMD11 PSMD3 PSMD4 PSMD7 PSME1 PSME2 PTBP3 PTDSS1 PTGS1 PTK2B PTMA PTPN7 PTPRE RAB18 RAB5C RAB7A RAB7B RAB8A RAE1 RASA1 RBBP4 RBM39 RCN1 RIGI RNASEH2A RNH1 RNPEP RPL10A RPL11 RPL13 RPL15 RPL27A RPL32 RPL5 RPL6 RPL7 RPS13 RPS2 RPS20 RPS3 RPS4X RPS4Y1 RPS5 RRBP1 RRP12 RTN1 S100A11 S100A4 S100A9 SCARB2 SCCPDH SCPEP1 SDCBP SDSL SEC31A SEC63 SERPINB1 SERPINH1 SH3BGRL3 SLC1A5 SLC3A2 SLTM SMC1A SND1 SPAG9 SQOR SRPRB SRRM2 SRSF9 SSB STAT1 STK10 STMN1 SYK SYNCRIP TAP1 TAP2 TAPBP TES TFRC THEMIS2 TIMM50 TMED10 TMED2 TMED9 TMPO TMT1B TPP1 TRAP1 TRIM28 TUBB4B TUBB6 TWF2 TXNDC12 TXNL1 TXNRD1 TYMP UBA1 UBA7 UBE2L6 UBR4 UCHL5 VPS13C VPS25 VPS26A VPS29 VPS4A WARS1 XRN2 YARS1 YWHAB

Column: Table_1.xlsx-E_Ago1KDaffected_top30-Gene_names
Caption: infection. Of the total 1778 proteins identified, 331 were significantly modulated by Leishmania ( **Table S1**)  Click here for additional data file
Genes (30): ANXA1 APBB1IP CMPK2 DPYSL2 EIF2AK2 FABP4 IFI44 IFI44L IFIT1 IMPDH2 ISG15 LAP3 LSP1 MCM6 MGST3 MNDA MX1 OAS3 OLA1 PDIA6 PML PNPT1 PSMB1 RIGI SRSF9 STAT1 TAP1 TAPBP TYMP UBE2L6

Column: Table_1.xlsx-F_Ld_upreg_Ago1dep_21-Gene_names
Caption: infection. Of the total 1778 proteins identified, 331 were significantly modulated by Leishmania ( **Table S1**)  Click here for additional data file
Genes (21): ACADVL ACO1 ACO2 ARHGAP1 CTSG DPYSL2 EXOSC4 FKBP8 GGCT GLIPR2 GMFG GRHPR HCLS1 HINT2 NNT PFKL PICALM PRKAR2A PTGS1 RTN1 SEPTIN9

Column: Table_1.xlsx-G_Ld_downreg_Ago1dep_50-Gene_names
Caption: infection. Of the total 1778 proteins identified, 331 were significantly modulated by Leishmania ( **Table S1**)  Click here for additional data file
Genes (46): ACSL3 AKR1B1 ALDOA ANXA6 ATP5PO CALR CCT8 CTSL EEF1G EEF2 EIF2B1 EIF3A GFPT1 HLA-A HSP90AB1 HSPA4 HSPA5 HSPH1 LAP3 LMNA MYDGF NQO1 P4HB PDIA3 PDIA4 PDIA6 PGD PKM PML PPIB PRDX1 PSMD7 PSME2 RNH1 RPL10A RPL13 RPL5 RPL6 RPS13 RPS20 RPS3 RPS4X SDCBP SERPINH1 SND1 TYMP
